Paper: PMC10120406
Gene lists read by software from the paper's tables and supplementary files (Rummagene). Names were converted to human gene symbols, whatever the organism studied; row order is not kept.

Column: JEM_20220962_DataS2.xlsx-Elf1_target-Data_S2_List_of_Elf1-target_genes_2_d_after_LPS_pIpC_stimulation
Caption: lineage−c-Kit+ blood cells (459 versus 48 genes in naive cells; Fig. 3 G and **Data S2**)  lists Elf1-target genes 2 d after the LPS/pIpC stimulation  Click here for additional data file
Genes (417): ABCF2, ABI1, ABRAXAS2, ACTR2, ACTR3, ADSS2, AGRN, AKIRIN2, ALDH16A1, ALG14, ANAPC15, AP2M1, AP2S1, AP5S1, APBB1IP, APH1A, APLF, ARFRP1, ARID1B, ARMH3, ATF2, ATP5MC1, ATP6V0B, ATXN2L, ATXN7L3, AUP1, AXIN2, AZI2, BAD, BAG5, BANP, BCL7B, BICD2, BIRC5, BOLA2, BRD3, BTBD19, BZW1, C2CD3, CALCOCO1, CAND1, CANT1, CAPN15, CBLL1, CBX1, CCDC124, CCDC163, CCDC3, CCDC47, CCPG1, CD2BP2, CDC34, CDC37L1, CDC45, CDC6, CDIPT, CDK11B, CDK19, CDK8, CDK9, CEP85, CHEK2, CHMP4B, CHMP7, CLDND1, CLEC16A, CLP1, CLPB, CLPP, CNOT1, CNOT4, CNOT9, CNPY3, COPS7A, COPS7B, COX4I1, CREBL2, CRLF2, CRTC2, CSNK1G2, CTDP1, CTU1, CWC22, CWC25, CYB561D1, CYB561D2, DAXX, DAZAP1, DBNL, DCAF13, DCAF17, DCPS, DCTN5, DDX27, DEDD, DESI2, DFFA, DHX33, DHX38, DIS3, DNAJB1, DNAJB12, DNAJC11, DNAJC14, DTNBP1, DUS3L, DYNC1I2, EAPP, EDEM2, EED, EIF2B4, EIF3L, EMG1, EMSY, EPN1, ERP44, ESS2, EXOC7, EXOSC6, FAM168A, FAM193A, FASTKD1, FASTKD4, FAU, FBXO46, FBXW7, FEM1A, FILIP1L, FIZ1, FOXRED1, FYCO1, GALE, GGA1, GID8, GIT1, GMPR2, GOLM2, GON7, GPANK1, GPHN, GPR108, GSK3A, GSTZ1, GTF2H3, GTF3C2, GTPBP2, HAUS6, HDGF, HDLBP, HEXB, HEXIM1, HIC2, HIKESHI, HOMER3, HSPA13, HSPD1, HSPH1, ICMT, IFRD2, IL31RA, ING4, INIP, INTS4, INTS9, IPO13, IREB2, IRF2BP1, ISCU, JOSD2, JTB, KAT7, KBTBD7, KHSRP, KLHDC4, KLHL28, KMT2A, KMT2B, KPNA1, KPNA3, KXD1, LAMTOR2, LIMD1, LRRC51, LSM4, LZTR1, M6PR, MAF1, MAP1LC3B, MAPKAPK5, MAX, MCM8, MCRS1, MED6, METTL25B, MEX3C, MFSD11, MFSD8, MIB2, MLEC, MON1A, MORF4L1, MRPL32, MRPL34, MRPL47, MRPS18B, MYL12B, N4BP2L2, NAA38, NCDN, NCLN, NCSTN, NDC1, NDUFS8, NFKBIB, NFXL1, NME1, NMT1, NOP14, NOSIP, NUBP2, NUCB1, NUDT13, NUP153, NUP214, NUP58, NUTF2, NXT1, ODR4, OGA, OPA1, OS9, OST4, OTUD4, PA2G4, PABPC1, PCBP1, PCNX3, PDPK1, PET100, PEX12, PEX14, PEX2, PFDN6, PHB1, PHF12, PHF13, PHF23, PIGM, PIGU, PIK3C3, PIM1, PLEKHA1, PNKD, POLH, POLK, POLRMT, POP7, PPP1R12C, PPP2R5B, PPP4R3B, PPRC1, PRCC, PRKCI, PRMT1, PRPF38A, PRR14, PRR14L, PSMB2, PSMB6, PSMC4, PSMD4, PSMD8, PTRHD1, PUM2, QRICH1, RAB1A, RAB1B, RABAC1, RAD17, RAD51, RALBP1, RALGAPA2, RALY, RANBP1, RANGAP1, RBM15B, RBM42, RBM6, RDH14, RER1, RIC8B, RNF44, RO60, RPL15, RPL27, RPL34, RPL41, RPLP2, RPS10, RPS16, RPS27A, RPS5, RPS6KB1, RRS1, SAFB2, SCAF1, SCAMP3, SCNM1, SCRIB, SCYL3, SDCCAG8, SDF4, SEC11C, SEC23IP, SEC31A, SEC61A1, SERBP1, SF3B4, SF3B5, SFXN5, SIPA1L3, SKIC2, SLC35B4, SLC39A3, SLC39A7, SLX4IP, SMARCAL1, SMG7, SMNDC1, SMPD3, SMU1, SNRPC, SNW1, SNX1, SP1, SP2, SPTLC1, STK40, STRN, STYXL1, SUCO, SWT1, TACC3, TAF10, TARDBP, TBCD, TCEA1, TCF25, TERF2, TEX30, TFEB, TFG, TFPT, THAP1, THAP11, THAP4, THRAP3, TIAL1, TIMM13, TIMM22, TLN1, TMEM11, TMEM115, TMEM129, TMEM147, TMEM167B, TMEM222, TMEM43, TMEM59, TNFAIP1, TOP3A, TOPBP1, TOR2A, TPGS1, TRAF7, TRAK2, TRAPPC3, TRIR, TRMT10A, TTC1, TTC13, TXNDC11, U2AF1L4, UBAC1, UBE2V1, UBE4A, UBL7, UNK, USP48, USP5, USP8, VCPIP1, VIPAS39, VMA22, VRK1, VTI1B, WBP1L, WBP2, WDR12, WDR27, WDR53, WDR73, WNK1, XPOT, YRDC, ZBTB17, ZBTB48, ZC3H10, ZFAT, ZFC3H1, ZFPL1, ZFYVE1, ZMAT5, ZMIZ2, ZNFX1, ZRANB3, ZSCAN22
